Paper: PMC5120871
Gene lists read by software from the paper's tables and supplementary files (Rummagene). Names were converted to human gene symbols, whatever the organism studied; row order is not kept.

Column: pone.0167089.s003.xlsx-Enumerated_L1a_signif_sites_all-Unnamed_4
Caption: same codon-codon switching events being replicated between unique sequences in the majority of instances (**S2**)  Frequency of codon changes among co-evolutionary sites observed in L1a sequences(XLSX)  Click here for additional data file
Genes (8): QPCT, SERPINA1, AGT, GUCY2C, GGT1, MPG, ATM, GGCT
